Paper: PMC7027504
Source: Rummagene, which extracts columns of genes from supplementary tables. Genes are given as human symbols even where the study used another organism, and not in the table's order.

Column: STEM-38-165.nxml--Gene_name
Caption: Among the members of classes IV to VII and among the **1**  The engagement of tripartite‐motif (TRIM) family members in stem cell phenotype acquisition or maintenanceTRIM6TRIM8TRIM8 inhibits translocation of STAT3 into the nucleusTRIM11TRIM14TRIM16TRIM19TRIM21TRIM24TRIM24 ubiquitinates p53 proteinTRIM24 suppresses pro‐differentiation genesTRIM25TRIM27TRIM28TRIM28 forms a unique module in the self‐renewal transcription network distinct from the module of Nanog‐Sox2‐Oct‐4Trim28 (phosphorylated at Ser824) promotes Nanog, Sox2, and Oct‐4 expressionTRIM28 regulates AMPK levelTRIM28 induces EMTTRIM32TRIM71
Genes (13): PML TRIM11 TRIM14 TRIM16 TRIM21 TRIM24 TRIM25 TRIM27 TRIM28 TRIM32 TRIM6 TRIM71 TRIM8
